Source: Rummagene, which extracts columns of genes from supplementary tables. Genes are given as human symbols even where the study used another organism, and not in the table's order.

Genes (8): BHMT, CBS, CCL2, DHFR, MTHFR, MTR, MTRR, TCN2
Column: v1.xml-Table_1-Gene_Abbreviation

Paper: PMC3035562
